Paper: PMC3208069
Gene lists read by software from the paper's tables and supplementary files (Rummagene). Names were converted to human gene symbols, whatever the organism studied; row order is not kept.

Column: v1.xml-Table_2-Gene
Genes (8): EEF1A1 GAPDH HPRT1 PPIA RPL13A RPS4X SRP14 TPT1
